Paper: PMC8163781
Gene lists read by software from the paper's tables and supplementary files (Rummagene). Names were converted to human gene symbols, whatever the organism studied; row order is not kept.

Column: 41598_2021_90742_MOESM1_ESM.docx-0-Gene; 41598_2021_90742_MOESM1_ESM.docx-1-Gene
Caption: circadian rhythm, apoptosis etc. Clinical and various epidemiological parameters has been enlisted in Table **1**  Supplementary Information
Genes (9): BCL2, BMAL1, BRIP1, DDC, ERCC1, ERCC5, PIK3CA, REV1, TCF21
